Paper: PMC12055720
Source: Rummagene, which extracts columns of genes from supplementary tables. Genes are given as human symbols even where the study used another organism, and not in the table's order.

Column: 12672_2025_2435_MOESM1_ESM.xlsx-Supplementary_table_1-Supplementary_Table_1_Key_Gene_Identifiers_and_Corresponding_Dataset_Information
Genes (7): CLDN1 FOXQ1 IFITM1 IL6R MMP28 SCGN TMPRSS2

Column: 12672_2025_2435_MOESM1_ESM.xlsx-Supplementary_table_1-Unnamed_1
Genes (7): C1orf210 CLDN1 FOXQ1 IFITM1 IL6R SCGN TMPRSS2
